Paper: PMC11855694
Source: Rummagene, which extracts columns of genes from supplementary tables. Genes are given as human symbols even where the study used another organism, and not in the table's order.

Column: genes-16-00222.nxml-Table_1-Gene_Name
Genes (6): PMEL TYRP1 DCT AHCY ASIP TYR

Column: genes-16-00222.nxml-Table_3-Gene_Name
Genes (9): PMEL TYRP1 MLANA TSPAN10 CLDN16 TRPM1 TYR DCT ASIP
